Paper: PMC8211353
Source: Rummagene, which extracts columns of genes from supplementary tables. Genes are given as human symbols even where the study used another organism, and not in the table's order.

Column: CAC2-41-442.nxml--Target
Caption: potential molecules, which could affect the accumulation, recruitment, and immunosuppression of MDSCs in Table **3**  Factors implicated in the expansion and recruitment of MDSCs in GI cancerIL‐10CEACAM1IL‐6CD38CCL2CD40G‐CSFCCL15S1pr3STAT6VEGF‐A/CXCL1GM‐CSFCCR5Acid ceramidaseRIPK3CXCL4CXCR4DCHLLSTAT3PAR2
Genes (11): CEACAM1 CCR5 CD38 STAT3 RIPK3 STAT6 PF4 CCL2 CCL15 CXCR4 CD40
